Paper: PMC6217758
Gene lists read by software from the paper's tables and supplementary files (Rummagene). Names were converted to human gene symbols, whatever the organism studied; row order is not kept.

Column: mmc2.xlsx-Table_S7-Unnamed_24
Caption: 5. Details for how each set of results was processed can be found in **Table S4**  Document S2. Tables S4–S8
Genes (33): ABCB9, ACYP2, AFG2B, APEH, ATP13A2, B3GNT8, BCKDHA, BRD7, CARD9, CDC16, CIAO3, CYP27A1, EXOSC9, GATM, GRINA, GTF3A, HAGHL, IKZF3, LIMD2, LIME1, MAX, NFATC3, PDS5B, PLEC, RNASET2, SLC16A3, SLC22A5, SLC26A6, TTLL4, TUFM, UQCC1, ZNF142, ZNFX1

Column: mmc2.xlsx-Table_S8-Unnamed_6
Caption: 5. Details for how each set of results was processed can be found in **Table S4**  Document S2. Tables S4–S8
Genes (1476): A4GALT, ABCB4, ABCB9, ABCC5, ABHD10, ABHD11, ABHD12, ABTB1, ACACB, ACAD8, ACADVL, ACAP1, ACAT2, ACCS, ACLY, ACOX1, ACSL5, ACSS2, ACTA2, ACTR1B, ACTR5, ACYP1, ADAM17, ADARB2, ADAT1, ADCK1, ADCK2, ADD3, ADGRG1, ADHFE1, ADIPOR1, ADK, ADORA2B, ADSS2, AFG2B, AGFG1, AGK, AHI1, AIFM2, AIP, AK2, AKR1B1, ALDH3A2, ALDH5A1, ALDH6A1, ALG11, ALG3, ALKBH8, ALMS1, ALOX5, ALOX5AP, AMDHD1, AMFR, AMT, ANAPC13, ANAPC4, ANAPC7, ANKDD1A, ANKFY1, ANKRD12, ANKRD28, ANKRD34B, ANKRD35, ANPEP, ANTKMT, ANXA11, AP2M1, AP4M1, APBB3, APEH, APH1B, APOBEC3C, APOBEC3G, APOBEC3H, APTX, ARF3, ARF4, ARFGAP3, ARHGEF10, ARHGEF17, ARHGEF19, ARID5A, ARID5B, ARIH2, ARL16, ARL3, ARMC7, ARPC5, ARRB2, ARRDC4, ARRDC5, ARSB, AS3MT, ASAH1, ASB1, ASB6, ASB8, ASCC1, ASCL2, ASGR2, ASNS, ASNSD1, ASPRV1, ASRGL1, ATF1, ATG10, ATOH8, ATOX1, ATP11B, ATP13A1, ATP13A2, ATP5F1A, ATP5IF1, ATP5MC1, ATP6V0B, ATP6V0D1, ATP6V1E2, ATP8B4, ATPAF1, AXIN1, AZI2, B3GNT8, B4GALT3, B9D2, BAG5, BAIAP3, BAMBI, BANF1, BAX, BBS1, BBS2, BCAS4, BCCIP, BCKDHA, BCKDK, BEGAIN, BGLAP, BIVM, BLK, BLMH, BLVRA, BRCA1, BRD10, BRWD1, BTBD6, BTBD7, BTG2, BYSL, C1QBP, C2CD2L, C3AR1, CACNB3, CADM1, CALML4, CAMKK2, CAMLG, CANX, CAPN1, CAPS, CARD8, CARD9, CARMIL1, CASP3, CAST, CBLN3, CBS, CBX7, CCDC125, CCDC127, CCDC134, CCDC15, CCDC24, CCDC28A, CCDC50, CCDC7, CCDC77, CCL28, CCM2, CCNL1, CCR1, CCR9, CCS, CCT8, CD14, CD151, CD160, CD244, CD247, CD300LF, CD37, CD79B, CD81, CDC14A, CDC16, CDC42EP4, CDC42SE1, CDC42SE2, CDC7, CDCA4, CDH2, CDH23, CDK10, CDK12, CDK5R1, CDK9, CEACAM21, CEACAM6, CEBPZ, CELF1, CEP104, CEP192, CEP250, CEP350, CEP68, CEPT1, CERK, CERS5, CFDP1, CHCHD5, CHD1L, CHD4, CHD7, CHFR, CHI3L2, CHMP2A, CHMP4B, CHPT1, CHRAC1, CHRNB1, CHST13, CHSY1, CHURC1, CIAO1, CIAO2A, CIAO3, CISD1, CITED4, CKAP2, CKLF, CLCN6, CLCN7, CLEC12A, CLEC2D, CLEC3B, CLEC4C, CLEC4D, CLEC4F, CLN6, CLN8, CLNS1A, CLTB, CLTCL1, CMPK1, CMTM1, CMTM7, CNIH4, CNOT9, CNPY4, CNTNAP2, COCH, COG5, COL17A1, COL18A1, COL4A4, COMMD5, COMMD7, COPA, COPG2, COQ2, COQ5, COQ6, CORO1A, CORO1B, CORO2A, COX4I1, COX6B1, CPEB3, CPEB4, CPSF1, CPT1A, CRACR2B, CRAT, CRISPLD2, CRLF3, CRLS1, CRY2, CRYL1, CSK, CST7, CSTB, CSTF3, CTBP1, CTDSP1, CTNNA1, CTNNB1, CTSF, CTSG, CTSH, CTSS, CTSW, CUL5, CUX1, CXCL10, CXCL16, CXCR2, CYB5D2, CYB5R1, CYB5R3, CYBRD1, CYP27A1, CYP2D7, CYP2J2, CYTH1, DAB2, DAGLB, DAP3, DAPK1, DAPK2, DARS1, DBI, DBNDD1, DBNL, DCAF7, DCAKD, DCP2, DCTN5, DCXR, DDI2, DDO, DDT, DDX17, DDX24, DDX42, DDX55, DDX56, DDX59, DEF6, DEF8, DEGS1, DEXI, DGAT2, DGCR2, DGKQ, DHRS13, DHX36, DHX38, DHX57, DIMT1, DIP2A, DIP2B, DIXDC1, DMAC2L, DNAAF11, DNAJB12, DNAJB2, DNAJB5, DNAJB6, DNAJC10, DNAJC15, DNAJC27, DNTTIP1, DPH2, DPH3, DPP7, DPYSL4, DR1, DRG2, DSP, DSTN, DSTYK, DTNBP1, DUS2, DVL2, DYNLT1, EBNA1BP2, ECHDC2, ECHDC3, EDEM2, EEF1AKMT3, EFCAB14, EFTUD2, EGLN1, EGLN2, EIF2AK1, EIF2B1, EIF2B2, EIF2S2, EIF3B, EIF4E3, EIF4EBP2, EIF5, ELF2, ELL, ELOA, ELP2, EMC1, ENC1, ENDOG, ENTPD1, ENTPD4, ENTPD5, EP300, EP400, EPAS1, EPDR1, EPHA4, EPHB4, EPHX2, EPSTI1, ERAL1, ERAP1, ERCC5, ERICH1, ERP27, ERP29, ESS2, ETS2, EXOC8, EXOSC9, EXT2, FAAH, FADS1, FADS2, FAHD1, FAM120B, FAM234A, FAM53B, FAM76B, FBN2, FBXL16, FBXL5, FBXO3, FBXO31, FBXO34, FBXO38, FBXO7, FCGR2B, FCRL3, FCRL5, FDFT1, FECH, FERMT3, FEZ1, FEZ2, FGFBP2, FHIP2A, FIBP, FIG4, FIGNL1, FIS1, FKBP11, FLCN, FLVCR1, FLVCR2, FLYWCH2, FN3KRP, FNBP4, FOXRED1, FRAT2, FTSJ3, FUCA1, FUT7, FYCO1, FZD2, G6PC3, GAA, GAB2, GALC, GALK1, GALK2, GALNT6, GALT, GAPDH, GARRE1, GAS6, GATAD2A, GATAD2B, GATC, GATM, GBA2, GBP1, GBP4, GCAT, GCC2, GCLM, GET1, GFM1, GFPT1, GGT7, GIMAP1, GIMAP2, GLG1, GLOD4, GLS, GM2A, GMCL1, GMPPB, GNA12, GNAI3, GNLY, GNPDA1, GNPTG, GOLGA3, GOLGB1, GOLIM4, GOSR2, GOT2, GPBAR1, GPER1, GPNMB, GPR132, GPR137, GPR146, GPR162, GPR18, GPR65, GPRC5C, GPX7, GRAP, GRB2, GRHPR, GRINA, GRN, GSDMB, GSDME, GSTM4, GSTO1, GSTO2, GSTP1, GSTT1, GTF3A, GTPBP3, GTPBP4, GUSB, GZMB, H1-0, H2AC25, H4C16, HAGH, HAGHL, HARS2, HAT1, HAX1, HBP1, HBZ, HCK, HDDC2, HDHD2, HDHD3, HEBP1, HELZ2, HEMGN, HERPUD1, HGS, HIF1AN, HIP1, HKDC1, HM13, HMBS, HOXA5, HOXA9, HOXB2, HOXB4, HP, HPS1, HPS5, HPSE, HSD17B14, HSD3B7, HSF2, ICAM2, IER5, IFFO1, IFIT1, IFIT1B, IFIT2, IFIT3, IFT38, IGF1R, IGFLR1, IK, IKZF3, IL11RA, IL12RB1, IL18RAP, IL1R2, IL21R, IL32, IMMT, IMP4, INCENP, INHBB, INPP5B, INPP5E, INSIG2, INTS5, INTS8, IPO8, IPO9, IQCB1, IRAG1, IRAK1BP1, IRF1, IRF3, IRF6, IRF7, ISCA2, ISG20L2, ISOC1, ITGAM, ITGAX, ITGB2, ITPA, ITSN1, JAKMIP2, JMJD4, JMJD6, JOSD1, JUN, KAT8, KBTBD11, KCNH2, KCNJ15, KCNK12, KCNN4, KCNRG, KCTD10, KCTD13, KCTD2, KCTD6, KDELR2, KDSR, KIAA0040, KIAA0513, KIAA1143, KIAA1191, KIF1B, KIF20B, KLHDC4, KLHL5, KLHL8, KLHL9, KLRB1, KLRC3, KLRD1, KRT1, KRT77, KTN1, KYAT1, L3MBTL2, LACTB, LANCL1, LAP3, LARS1, LARS2, LAX1, LBH, LCMT2, LDLRAP1, LEPR, LEPROT, LGALS1, LGALS2, LGALS3, LGALS9, LGSN, LHFPL2, LHPP, LILRA5, LILRB2, LILRB3, LIMA1, LIMD2, LIME1, LIN52, LINS1, LIPT1, LMF2, LNPEP, LONP1, LONP2, LPAR2, LPAR5, LPGAT1, LPIN2, LRIG2, LRP3, LRRC14, LRRC23, LRRC25, LRRC47, LRRC56, LRRC61, LRRC8D, LRRK2, LRWD1, LSM14A, LSM8, LSR, LSS, LTBP4, LXN, LY9, LYPD2, LYZ, MACF1, MACROH2A2, MAD1L1, MAD2L1BP, MAEA, MAF1, MAK, MAL, MANEA, MAP1LC3A, MAP2K3, MAP2K5, MAP3K20, MAP6D1, MAPDA, MAPK14, MAPK9, MAPKAP1, MAPKAPK5, MAPKBP1, MARCO, MARK3, MASTL, MAU2, MAX, MBTPS1, MC1R, MCM3AP, MCM6, MCOLN1, MDGA1, MDM2, MDM4, MED10, MED19, MED4, MED8, MEFV, MEGF9, MEI1, MERTK, METTL17, METTL27, MFHAS1, MFN2, MGLL, MGP, MGRN1, MICAL1, MICU1, MIF4GD, MLH3, MMP25, MMRN1, MOB3C, MON1B, MOSPD3, MPHOSPH8, MPI, MPPE1, MPZL2, MRM2, MRPL10, MRPL14, MRPL18, MRPL33, MRPL34, MRPL35, MRPL41, MRPL48, MRPL53, MRPS21, MRPS33, MRPS7, MS4A2, MS4A4A, MS4A6A, MSRB2, MT1E, MT2A, MTFR1, MTG2, MTMR2, MTMR3, MTUS1, MUS81, MUTYH, MXD1, MXRA7, MYBPC3, MYBPH, MYH9, MYO1G, MYO7B, MYO9A, MYOM2, MZF1, N4BP1, N4BP2L2, NAALADL1, NAGA, NANOS1, NAPRT, NARS2, NCF4, NCKIPSD, NCOA6, NCOR1, NDFIP1, NDST2, NDUFA11, NDUFB2, NDUFB6, NDUFS5, NDUFS8, NECAB2, NECAP1, NEFH, NELFCD, NFATC3, NFYA, NICN1, NIP7, NIT2, NLRP2, NME1, NME3, NME4, NME6, NMI, NMRAL1, NNT, NOD2, NOL12, NOL9, NPAT, NPC2, NPHP4, NPLOC4, NPM3, NPPA, NR2C1, NR2F6, NRG1, NRIP3, NSMAF, NSMCE4A, NSUN2, NSUN4, NT5C2, NT5C3B, NT5DC2, NT5E, NUBP2, NUCB1, NUCKS1, NUDT1, NUDT14, NUP107, NUP160, NUP210, NUP42, NUP54, NUP88, OAS1, OASL, OBI1, OCIAD1, OCIAD2, OLFM1, OMA1, ORAI2, ORMDL1, ORMDL3, OSBPL1A, OSBPL5, OTX1, OXER1, P2RY14, PACS1, PACSIN2, PADI2, PADI6, PAFAH2, PAICS, PAM, PANK2, PAPSS2, PARP16, PARP9, PCM1, PCMTD1, PCSK7, PDCD5, PDCD6IP, PDE6G, PDF, PDHB, PDIA4, PDIA5, PDS5B, PEDS1, PEX19, PEX6, PGM2, PGM5, PHF11, PHF13, PHF19, PI16, PI3, PIAS1, PIEZO1, PIGL, PIGO, PIGQ, PIK3C2B, PILRA, PILRB, PIP4K2A, PIP4P2, PKIA, PKNOX1, PLA2G4B, PLA2G4C, PLAU, PLAUR, PLCL1, PLEC, PLEK, PLEKHA1, PLEKHB2, PLEKHO2, PLOD1, PLPPR2, PLSCR3, PLXNB2, PM20D1, PMM1, PNKD, PNKP, PNPLA2, PNPO, POC1B, PODXL2, POFUT2, POGLUT3, POLA2, POLR2J, POLR2L, POLR3B, POLR3K, POP5, POR, POU2F1, PPFIA1, PPFIA4, PPFIBP2, PPIL3, PPM1F, PPM1M, PPP1CC, PPP1R14A, PPP1R16A, PPP1R16B, PPP1R1B, PPP2R2B, PPP2R5A, PPP3R1, PPT1, PPTC7, PPWD1, PRDX5, PRICKLE1, PRKAB2, PRKAR1B, PRKCD, PRKCZ, PRKD2, PRKRIP1, PRMT2, PRMT6, PRNP, PRPSAP2, PRR4, PRSS21, PRSS53, PSEN2, PSMA4, PSME4, PSMG1, PSTPIP1, PTCH1, PTDSS2, PTGES2, PTPA, PTPN12, PTPRE, PTTG1IP, PYGB, QSOX1, QTGAL, RAB11FIP5, RAB24, RAB29, RAB2A, RAB33B, RAB40C, RAB4B, RAB6B, RAB7A, RABAC1, RAD51C, RAF1, RALB, RALBP1, RALGPS1, RAPGEF1, RAPGEF6, RASSF7, RBM43, RBM6, RBPMS2, REEP1, REEP4, RELCH, REPIN1, RERE, REV1, RFWD3, RFXANK, RGL1, RGS18, RHBDD2, RHOC, RHOF, RHOG, RILPL1, RIMS3, RIN1, RIOK1, RIOK3, RMDN3, RNASEH2B, RNASET2, RNF10, RNF166, RNF175, RNF19B, RNF24, RPAP1, RPAP2, RPAP3, RPH3A, RPL13, RPL14, RPL8, RPS23, RPS6KA4, RPS6KA5, RPUSD3, RPUSD4, RRBP1, RRM1, RRP12, RSBN1, RSRC2, RSU1, RTL6, RTN1, RUNDC3A, S100A12, S100A13, SACK1A, SACM1L, SCAF8, SCAMP1, SCAMP2, SCAND1, SCAPER, SCD5, SCO1, SCO2, SCP2, SCRN1, SDHA, SDHC, SEC23B, SELENOW, SEMG1, SENP2, SERBP1, SERINC2, SERPINB10, SERPINB8, SERPINE2, SERPING1, SERPINH1, SESN1, SESTD1, SF1, SF3A3, SGCE, SGF29, SGTB, SH2D3C, SH3BP1, SH3PXD2A, SH3TC1, SHMT1, SHPK, SHTN1, SIDT1, SIDT2, SIGLEC11, SIGLEC12, SIL1, SIVA1, SKAP2, SLBP, SLC15A3, SLC15A4, SLC16A3, SLC1A5, SLC22A4, SLC22A5, SLC25A13, SLC25A34, SLC25A39, SLC26A6, SLC26A8, SLC2A1, SLC2A4RG, SLC2A6, SLC35A4, SLC35B3, SLC35B4, SLC35E3, SLC39A1, SLC39A10, SLC40A1, SLC41A3, SLC44A2, SLC46A2, SLC4A1, SLC67A2, SLC7A6, SLK, SMAD5, SMAP1, SMARCD2, SMARCE1, SMG5, SMG7, SMPD2, SMPDL3A, SMYD4, SNAI3, SNAPC4, SNCA, SNRPB, SNRPF, SNRPN, SNTB2, SNU13, SNX1, SNX11, SNX2, SNX30, SOCS5, SOD2, SOS1, SPAG1, SPAG7, SPATA20, SPATA2L, SPCS1, SPG21, SPG7, SPI1, SPIRE2, SPNS1, SPOCK2, SPSB2, SPTBN1, SPTLC2, SRA1, SREBF1, SRGN, SRP72, SRPRA, SSH2, SSH3, ST3GAL5, ST6GALNAC1, ST6GALNAC6, ST7L, STAB1, STAM2, STEAP3, STEAP4, STIMATE, STK39, STOML2, STOX1, STT3A, STX4, STX6, SUMF2, SUN2, SUPT3H, SUPT4H1, SURF6, SUSD2, SUSD3, SUSD6, SVBP, SYNGR1, SYS1, SYT11, TACC1, TACSTD2, TAF1C, TAGAP, TAGLN, TAGLN2, TAPBPL, TAPT1, TAS2R10, TAS2R14, TAS2R5, TATDN2, TATDN3, TBC1D2B, TBKBP1, TCF25, TCIRG1, TCN2, TCP11L1, TDRKH, TEAD2, TEF, TERF2, TES, TESC, TESMIN, TFDP2, TFG, THEM4, TIFA, TJP2, TK2, TLR1, TMBIM1, TMED4, TMED5, TMED6, TMED9, TMEM116, TMEM127, TMEM144, TMEM14C, TMEM176A, TMEM185B, TMEM205, TMEM45A, TMEM50B, TMEM60, TMEM80, TMEM94, TMPRSS9, TMT1A, TMTC1, TMUB2, TNFRSF13C, TNFSF12, TNFSF13, TNFSF4, TNFSF8, TNIP1, TNK2, TNNC2, TNRC6A, TOM1, TOP3A, TOPBP1, TOR1A, TOR1AIP1, TP53INP1, TPD52, TPD52L2, TPM1, TPP1, TPSAB1, TPST1, TRADD, TRAF1, TRAK1, TRAPPC12, TRAPPC2L, TRAPPC5, TREML4, TRIM28, TRIM37, TRIM38, TRIM4, TRIM58, TRIM68, TRIM8, TRIP11, TRIP4, TRNT1, TRPM6, TRPV2, TSC22D4, TSFM, TSNAX, TSPAN3, TSPAN31, TSPAN32, TSPAN4, TSPO, TST, TTC13, TTC16, TTC23, TTC38, TTL, TTLL4, TUBGCP4, TUFM, TXNRD1, TYSND1, UBA52, UBA7, UBAP2L, UBE2G1, UBE2G2, UBE2I, UBE2L3, UBE2L6, UBE2O, UBE3C, UCP2, ULK3, UMPS, UNC93B1, UPB1, UPF3A, UPK3A, UQCC1, UQCR10, UQCRH, USF1, USF2, USP14, USP36, USP4, USP53, UTP11, UVSSA, VAMP1, VAMP3, VAMP4, VAMP8, VASH1, VAT1, VCF1, VCL, VCP, VHL, VIPR1, VKORC1L1, VNN2, VPREB3, VPS29, VPS53, VRK3, WARS1, WASL, WBP2, WDFY1, WDFY2, WDR1, WDR19, WDR24, WDR25, WDR45B, WDR47, WDR55, WDR6, WDR81, WDR97, WIPF1, XBP1, XKR6, XPNPEP1, XRN2, XYLT2, YWHAB, ZAP70, ZBTB32, ZBTB47, ZC2HC1A, ZCCHC14, ZCCHC17, ZCCHC7, ZDHHC13, ZDHHC5, ZDHHC7, ZFAND1, ZFAND2A, ZFP14, ZFP30, ZFP90, ZGPAT, ZIK1, ZKSCAN1, ZMAT2, ZMAT5, ZMIZ2, ZMYND12, ZMYND8, ZNF106, ZNF132, ZNF142, ZNF148, ZNF177, ZNF189, ZNF197, ZNF20, ZNF205, ZNF212, ZNF213, ZNF224, ZNF23, ZNF234, ZNF266, ZNF276, ZNF281, ZNF282, ZNF30, ZNF337, ZNF35, ZNF362, ZNF365, ZNF429, ZNF431, ZNF438, ZNF467, ZNF493, ZNF502, ZNF514, ZNF517, ZNF529, ZNF543, ZNF559, ZNF585A, ZNF586, ZNF605, ZNF668, ZNF669, ZNF696, ZNF746, ZNF76, ZNF805, ZNF830, ZNFX1, ZRANB1, ZXDC, ZYG11B
